Paper: PMC7690937
Gene lists read by software from the paper's tables and supplementary files (Rummagene). Names were converted to human gene symbols, whatever the organism studied; row order is not kept.

Column: JGP_202012660.nxml--Unnamed_0; JGP_202012660.nxml--Condition
Caption: constant and contained NMDG+ with saturating 5 mM K+o (Figs. 9 and 10 and **Table 3**)  Parameters from Hill fits to [Na+i] dependence, when Na+i is exchanged with NMDG+i or K+iConditionα1β1FXYD1FXYD2FXYD4FXYD6FXYD7
Genes (5): FXYD4, FXYD7, FXYD6, FXYD1, FXYD2
